Paper: PMC7565824
Source: Rummagene, which extracts columns of genes from supplementary tables. Genes are given as human symbols even where the study used another organism, and not in the table's order.

Column: cancers-12-02416.nxml--Gene_OMIM
Caption: pathogenic/likely pathogenic (P/LP) variants, corresponding to 32.5% and 23.9% of all reported variants, respectively (**Table 3**)  Germline variants submitted to ClinVar database for each candidate gene. The number of variants is presented according to its classification. Related syndromes and other relevant conditions for NF1 phenotype are also summarizedAll **AKT1BRAFEGFRLIMK1PAK1PTENRAF1SDC2SMARCA4VCP
Genes (10): AKT1 BRAF EGFR LIMK1 PAK1 PTEN RAF1 SDC2 SMARCA4 VCP
